Paper: PMC8011841
Gene lists read by software from the paper's tables and supplementary files (Rummagene). Names were converted to human gene symbols, whatever the organism studied; row order is not kept.

Column: v1.xml-Table-Gene
Genes (15): AGTR2 CEBPB CYP1B1 CYP21A2 CYP27A1 FOS FOSB KCNJ5 NR5A1 RGS4 SMOC2 STARD4 VAV2 VDR VSNL1
